Paper: PMC9345398 (part 1 of 14)
Gene lists read by software from the paper's tables and supplementary files (Rummagene). Names were converted to human gene symbols, whatever the organism studied; row order is not kept.

Column: CTM2-12-e886-s008.xlsx-Coronavirus-features_plot
Caption: and its cofactors were identified in the tissues of several species (Figure 2, Table **S4**)  Table S4. Expressions of receptors for coronaviruses and viruses infecting PBMC, brain and lung  Click here for additional data file
Genes (10): CLEC4G, ANPEP, SCARB1, CD209, ACE2, NRP1, DPP4, CLEC4M, AXL, TMPRSS2

Column: CTM2-12-e886-s008.xlsx-PBMC-features_plot
Genes (45): HSPA8, ITGB6, HAVCR1, ITGB3, ITGB1, SCARB2, CXCR4, SCARB1, CD46, ITGAV, LDLR, EPHA2, NECTIN2, CLEC4G, SLC10A1, MOG, CD4, MXRA8, PLVAP, MERTK, TYRO3, RPSA, ITGA2, PHB1, CLEC5A, NECTIN1, CD209, F11R, CLDN1, CD81, AXL, LAMP1, TNFRSF14, DAG1, CCR5, RTN4R, ITGB8, OCLN, SELPLG, TNFRSF4, ITGA3, EGFR, TFRC, GPC5, NPC1

Column: CTM2-12-e886-s008.xlsx-Brain-features_plot
Genes (55): CR2, ICAM1, CXADR, ITGB8, TNFRSF14, CD55, MXRA8, CD46, TYRO3, ITGB3, EFNA2, NECTIN2, CD209, RTN4R, NCAM1, IDE, SCARB2, GRM2, NECTIN1, ITGB1, CLEC5A, EFNB2, CLEC4M, CCR5, SLAMF1, TNFRSF4, CD4, ITGB6, AXL, PHB1, ITGAV, ITGA5, EFNB3, CXCR4, CLDN1, OR14I1, DAG1, PLVAP, ITGA2, CX3CR1, LDLR, CLEC4G, MOG, NECTIN4, PVR, RPSA, CR1, HAVCR1, HLA-DRB1, KREMEN1, SELPLG, HSPA8, NGFR, ICAM5, F11R

Column: CTM2-12-e886-s008.xlsx-Lung-features_plot
Genes (27): ITGB1, CD80, EFNB3, RTN4R, CD209, ITGB5, CD46, CDHR3, CX3CR1, ITGA5, NECTIN4, ICAM5, F11R, CLEC4M, ICAM1, CXADR, LDLR, SELPLG, SCARB2, ITGB3, EFNB2, KIAA0319L, SLAMF1, CD86, CD55, ITGAV, RPSA

Column: CTM2-12-e886-s009.xlsx-Alpaca-Regulatory_Gene
Caption: excitatory neurons cells to 678 in inhibitory neurons cells (Figure 6A and B, Tables **S6**)  Table S6. List of regulomes of excitatory neurons in the brain across 11 species. The TFs and corresponding target genes expressed by excitatory neurons are shown in species including human, monkey, pig, hamster, hedgehog, civet, mink, chinchilla, alpaca, lizard and turtle. The TFs and target genes conserved in excitatory neurons of at least 4 species are also presented here  Click here for additional data file
Genes (575): SPIC, NR2C2, ZNF652, ZBTB38, IKZF5, ZNF215, FOS, ZNF366, ATF2, ZMIZ2, MBD1, ZSCAN2, HIF3A, MNT, ZBED5, ZBTB20, STAT2, ZNF821, SMAD3, FOXO3, PBRM1, ZSCAN31, ZNF423, HOPX, ZNF239, ZNF655, MXD4, MKX, NFATC3, GTF2IRD1, UBTF, MAFK, SMARCAL1, ZNF879, POU5F2, AR, AHR, NFIX, MGA, ZSCAN20, ZNF304, ZNF706, OVOL2, ZNF704, NRF1, PEG3, JDP2, AHCTF1, ZNF667, RFX7, ZNF668, OVOL3, SMAD9, PRDM6, ZBTB48, LRRFIP1, CBFB, PAXBP1, ZNF606, SETBP1, RUNX2, LRRFIP2, ZNF570, THRB, MIER1, ARID1A, DMTF1, EMX1, MYBL2, MEF2D, ZNF12, SNAPC4, CTCF, FOXJ3, TFE3, ZNF503, CAMTA1, ZNF605, HESX1, ZNF362, GON4L, ZNF777, ZGPAT, CENPX, AEBP2, ZFP64, GRHL1, ZNF567, BLZF1, PHTF1, TTF1, ONECUT2, ZFHX4, WDHD1, ZNF79, TSHZ2, HIVEP1, ARID2, ZNF746, NFE2L1, ZNF81, ZNF263, ZBTB4, HEY1, ZNF142, L3MBTL3, PPARA, FOXG1, ATF6, ZNF233, ARNT2, ZNF197, ZFX, NFYC, FOXK2, ZNF84, NPAS3, NFAT5, ZNF341, MEIS2, TEAD1, ID2, NFIB, FEZF2, ZBTB43, FOXO4, BMAL1, ZNF770, CREB1, ZNF580, PRDM10, SATB2, E2F5, ZFP62, FIZ1, ARID4A, WIZ, ZNF846, GLIS3, ZNF445, CDIP1, LCORL, TULP2, NPAS2, PARP12, TET2, HDX, ZNF511, ZNF597, RFX2, ARID4B, ZNF335, NR4A3, NR4A2, TOX, ZNF300, IKZF4, ZKSCAN1, PRDM8, MEIS1, STAT3, HBP1, DACH2, TSC22D4, CSRNP3, SP1, ARX, ZNF25, CREM, TUB, SLC2A4RG, THAP7, KLF7, HIVEP3, ZNF713, IRF8, SMAD1, TBX15, PKNOX2, SALL1, RBAK, TSC22D1, ZNF384, POU6F1, GMEB1, ZNF584, ZNF787, RARB, ZNF507, ZNF143, PIAS3, ZNF674, NFRKB, NR1D1, ZNF789, ZBTB34, ZBTB39, TMF1, THAP2, NFE2L2, TSHZ1, FOXN2, ZBTB46, ZNF45, SETDB1, AFF3, PRDM2, MECOM, KLF6, TULP3, SATB1, SUB1, NFXL1, FOXO1, ZBTB41, CEBPD, ZNF644, ZFP36L1, ZNF740, ZNF800, PMS1, ZBTB40, ZNF462, CCDC88A, ZBED4, ZNF385B, TSC22D2, JUNB, ADNP, ZNF513, MEF2C, PURG, ZNF608, GLI4, HLF, ZNF646, THAP4, E2F4, ZNF527, ZHX3, ZNF32, NR2F1, CUX2, ZNF512B, BCL6, L3MBTL1, ZNF576, ZNF771, ZNF23, TCF3, ZNF280C, USF1, MLX, ELK3, MYBL1, MESP1, RXRB, ZNF276, ZEB1, ELF2, TP53, NR2E1, ZBED1, HINFP, MTA3, POU3F1, ZNF322, HMGA1, KLF15, ZNF275, USF2, ZFP91, ZNF281, ZNF311, NFIC, ZBTB44, CREBL2, MYC, ZSCAN4, ZNF2, PBX3, MTA2, SOX5, IRF2, AFF1, AFF4, ZNF517, SON, SOHLH2, RBCK1, TFAM, TAX1BP1, SMAD5, NR1D2, NR2F2, KLF12, LITAF, GABPB1, MTF1, ZFP69, IRF9, TFAP4, THYN1, SP4, SOX6, TBR1, HMGB1, SOX9, FOXJ2, FOXP1, ARID1B, L3MBTL4, TERF1, RORB, STAT1, ZNF662, HSF1, SMARCC1, ATOH7, JAZF1, RREB1, PIAS2, IRF3, NCOR1, GATAD1, TRERF1, NR3C1, RFX1, ZNF318, CARF, ZNF689, NFX1, HSF5, MLXIP, ZNF410, NFIA, GPBP1, YBX1, YBX3, MYRF, ZNF326, ZNF407, ZNF48, ZNF200, FOXP2, ZNF74, EBF1, LYAR, ZNF569, MITF, LCOR, ZNF408, NR4A1, MEF2A, CIZ1, RELA, ZNF827, ETV5, ZBTB37, HMGXB3, HMG20A, ZNF184, GLIS2, NCOA1, ZNF438, ARID5B, ZNF8, ZNF594, TOX4, RCOR3, ETS2, ZNF454, KLF2, ZNF189, POU1F1, ZNF618, FIGLA, PIAS1, ZNF175, ZNF414, CAPN15, ZNF536, ZNF692, CREB3, ZNF529, ZNF333, RFX8, ASCL1, NKRF, TFDP2, BAZ2A, NFIL3, HIVEP2, RAX2, TOX3, EGR3, PRDM11, E2F3, GLMP, TADA2A, ZNF624, AFF2, MLLT10, NR1H3, EGR4, CREB5, ZSCAN32, ELK4, ZNF250, CLOCK, MBD3, CUX1, RERE, CSDC2, ZNF891, ZNF483, ZBTB1, NFYB, TULP4, EPAS1, ZNF292, MIER3, THAP12, PGR, CEBPZ, SAMD11, FOXP4, REL, IKZF2, ZNF518B, ZBTB2, ZNF181, JUN, ZSCAN30, TCF7L2, ZFP90, TCF4, FOXN3, ZBTB6, MXI1, BCLAF1, PLAGL1, ZSCAN25, ONECUT1, ZNF524, KMT2C, PBX1, ID1, PURA, RORA, ZNF574, NR6A1, GTF3A, E4F1, ZNF565, DNAJC2, ZFHX3, SSRP1, ZNF148, ZNF774, SP3, BCL11A, RELB, NR3C2, ZFP14, ZFP82, ETV3, ZNF260, DACH1, GCFC2, NFKB1, ZNF75D, DEAF1, PRDM4, HMGB3, RCOR2, PKNOX1, TSHZ3, ZSCAN21, PBX2, ZNF518A, ZNF280D, ZNF24, ZNF169, TRPS1, MBD2, PRDM5, MAF1, ZBTB33, SOX11, PRRX1, MYEF2, ZFPM2, CSRNP1, TCF12, ZNF710, ZXDC, ZSCAN26, ZBTB11, BCL11B, SMAD4, LHX2, EGR1, POU2F1, KIAA1549, XPA, BAZ2B, ZBTB5, RBPJ, ZNF592, CPEB1, ZNF575, MECP2, GABPB2, BACH2, POU3F3, VEZF1, ETV6, KLF9, THAP11, CDC5L, YEATS4, ZNF654, ZNF3, EBF4, RLF, TCF25, GTF2I, ELF1, ZKSCAN2, HMGXB4, ESRRG, NEUROD6, ZNF282, MZF1, ETV1, RFX3, ZNF664, THAP5, JARID2, BBX, ZHX2, DMRT2, NR2F6, PREB, NCOR2, TERB1, ZNF609, ATF4, DDIT3, ZNF112, KLF3, GLI3, ZNF207, ZNF382, MEIS3, SMARCA1, ZBTB16, ZNF687, KLF5, SP100, MBD4, KLF8, LIN28B, ZEB2, HSF2, ZNF316, BHLHE40, ZNF436, ZNF76, ZNF623, ZBTB17, CNBP, ZNF449, POU3F2

Column: CTM2-12-e886-s009.xlsx-Chinchilla-Regulatory_Gene
Genes (129): TSHZ3, ARID1B, JUNB, ARID5B, RFX3, PBX3, RORB, RCOR3, NR4A3, HOPX, ZNF608, ATF4, CSRNP3, LCORL, MYT1L, TSHZ2, ZNF831, GLIS3, RREB1, NPAS4, NR4A2, ZNF628, ZEB1, ZNF484, SOX5, PROX1, MITF, PKNOX2, RARB, ZBTB18, FOS, EGR1, MEF2C, THRB, TOX, JAZF1, NFIA, GLI3, ID4, ZNF771, RORA, SATB2, FOXP1, ZNF385B, RERE, NPAS3, CREB5, ZEB2, HLF, FOXP2, GABPB2, TEAD1, ARNT2, HMGB1, CCDC88A, KHSRP, ONECUT2, JUND, ZNF609, HIVEP2, ZNF462, NRF1, BCL6, SUB1, ST18, MAX, TCF4, NCOA1, RUNX2, LIN28B, CUX2, ZFAT, SOX6, HIVEP3, CEBPD, AFF3, BCL11B, ZNF407, AFF2, TSC22D1, ZNF532, SETBP1, ESRRG, TCF7L2, MTA1, CDC5L, ZNF827, CAMTA1, FOXO1, PBX1, NPAS2, TOX3, DACH1, ZNF438, MKX, NFYC, NR3C2, ZFPM2, ZNF512B, ZFHX4, ETV6, ETV5, NR4A1, ERG, GRHL1, CUX1, TOX2, MEIS2, KLF12, TRPS1, SATB1, TCF12, NFIB, ZBTB20, ZNF358, ZNF536, BCL11A, ZNF777, ETV1, YBX1, CLOCK, L3MBTL4, TRERF1, MEF2A, FOXN3, BACH2, FOSL2, POU6F2, ZBTB16

Column: CTM2-12-e886-s009.xlsx-Chinchilla-Target_Gene
Genes (1883): COL4A2, MAP2K6, BCAN, AAK1, ARHGEF28, INPP5F, PCBP3, STMN1, LHFPL3, SRRM4, GSN, TTC3, PLCB4, GRIK2, NCALD, TXNIP, HSP90AA1, RASGRF1, LRRC8A, TAFA2, CDH10, HS6ST2, SORBS2, ZNF32, ANGEL2, PITPNC1, MEI4, FMN2, CFAP299, TMEM131L, DZIP3, SYNGAP1, SNTG2, NTNG2, LIMA1, NCKAP1, COL8A1, SCFD2, PGAP1, SEC24D, KDM7A, CBLN4, PLCL1, NETO2, ABCC5, TRANK1, PTPRE, GRIA1, KIRREL3, FRAS1, FOXN2, MCTP1, ACADSB, GALNTL6, SERINC1, PTCHD1, TACR1, HNRNPLL, RABGAP1L, FRMD4A, PKP4, TENM4, RORB, LMO7, ESYT2, KCNC2, HIVEP3, MLF2, DMD, NIBAN1, XRN1, RCE1, RAI14, PALM2AKAP2, TRIO, LHFPL6, RASGRP1, NCOA2, TTC19, PPIA, BANK1, GRB14, KCTD8, SLC1A2, NRG2, DPP6, FAF1, GPC6, ZMAT4, PDE10A, DCDC2, LPCAT2, LRRTM4, FGD6, TTC7B, PLS1, MSI2, KDM4C, SAMD4A, ANO3, ATP2B1, ABLIM1, PRMT8, UNC80, KCNA3, RIT2, RBM5, STIM1, SRSF2, PDZRN4, CDK14, PDE4DIP, RAPGEF2, KIAA0825, MEST, KLHL32, CCBE1, KCTD12, RELN, GRIN3A, CACNA1H, ANLN, OCA2, SATB2, CNTNAP2, PER3, SLC9A5, AHI1, BICD1, TSHZ3, STMN3, HECTD4, ADAMTSL1, NPTX1, HS3ST1, RBM6, NRG3, DLGAP2, HMGB1, PRKAG3, TRPS1, ERC1, PCSK5, FBXW4, ANTXR2, GBE1, FBLIM1, SNTG1, IGSF21, NELL1, MSRB3, PNISR, PDSS2, GNG7, FGFR1, TIAM1, ITGA4, EEF1A1, PRNP, HS3ST2, GPR149, KHDRBS2, CHRNA7, ATRNL1, NBEA, ATP1A2, ARL5B, ADCY9, NAV2, EWSR1, CHL1, MKX, RAB30, SEL1L3, ICA1, OPHN1, RAP1GAP, CTNNAL1, OSBP2, ESR1, ELAVL4, SFMBT2, PAM, COPS9, GAS7, COX4I1, ADGRL3, BCHE, NR3C1, SOX6, JAZF1, TTLL11, DOCK1, BMP1, MT1A, BCL11B, TMEM123, MICU1, STXBP5L, CNTNAP4, NLGN4X, NPAS4, CTNND1, ATP1A3, AKAP6, MAG, FMNL2, PLEKHM3, CTBP2, ARHGAP22, MCTP2, ZFHX3, SGPP2, DLGAP1, KAZN, SIPA1L1, SYT2, SEC14L2, HDAC8, TSHZ2, BBS9, ACVR2A, DDX10, CDK13, CP, KLHL2, PCDH9, ESF1, SHTN1, ITGB8, FOXN3, THSD4, PARD3B, DOCK8, KIF6, PTPRR, XKR4, SRGAP2, MPP7, SLC35F1, LRRTM3, PIP4K2A, INPP4B, LRRFIP1, BRINP3, LRRN1, DOK6, CATSPERB, ADAMTS19, MYT1L, WHRN, BAZ2B, ADIPOR2, OTULINL, DKK3, EML5, ANXA11, GFAP, PTPN3, NSG2, PDLIM5, PEAK1, PKD1L1, RYR1, EIF4E3, KCNQ5, GRID2, RPS29, UNC5B, ASIC2, PHACTR1, DNM3, MEF2A, AMPH, GRIA4, PHF3, SYT14, POLA1, CNTN5, FBXL20, SDK2, SCAI, SELENOW, MAGI2, TBC1D32, MBD5, SORCS2, BABAM2, RPS6KA6, ACAP2, LRIG1, WWC1, ZNF462, GRIK4, COL6A2, ADGB, SLAIN1, ATP1B2, FZD3, ABCA7, PDE8B, PTPRF, TTC39C, CADPS2, RPH3A, ITGAV, COL13A1, CDH11, VAT1L, PRR7, DSCAM, SLC9A2, KCNG2, GRM5, EPB41, ACTR3, TMEM196, DOCK10, GLI3, PTPRZ1, NR4A2, MLIP, KLHL8, NCAPG2, G2E3, CEP72, CX3CL1, CUX2, TMEM117, MLC1, CDC42BPA, MIS12, JAKMIP2, CTTNBP2, HSPB1, CHRM2, RAB8B, ADAMTS20, BRINP1, DDIT4, CERKL, LIX1, KALRN, ENPP2, PELI1, ELAVL2, DCAF6, XPR1, LTBP1, SPTB, COL4A4, DACH1, PIP4K2C, UNC13C, PTBP2, GAPDH, APBB2, SHISA9, MB21D2, TTC29, RIMS1, ARHGAP29, PAPPA2, STXBP6, ZDHHC14, POLL, SATB1, SNCAIP, SMC5, EXOC6B, GRIN2B, HNRNPAB, FSTL1, CDH20, NRP1, UNC79, HSP90AB1, CALN1, AOPEP, MITF, ITPR2, SLC15A2, BCL11A, PRR16, DOCK4, SLC25A37, NPY2R, SOBP, FOXP1, MRTFB, JCAD, VPS8, NEUROD2, RNF217, COL23A1, PREX2, TMTC1, ERC2, MAST2, SLC22A17, EGR1, SSH1, PPP1R14C, ASF1A, BICDL1, LPAR1, ACVR1C, GDPD5, ACVR1, CADM1, NRGN, CCDC88C, RPL29, SHB, SHISA6, EPS8, MYPN, GHR, MAP1B, DNMT3A, MYO9A, SYT16, AFG2A, KCNJ6, GNAQ, PTCHD4, STRBP, HS3ST4, PRKCA, CPQ, TTYH1, DYNC1I2, PACRG, TRHDE, RASGEF1B, DCLK2, CALB2, TMEM59, ADGRA1, KMT2E, CADM2, THPO, RGS6, CLCN2, LRRC7, CNDP1, CHRM3, ZNF609, SLC9A4, ROR1, CUX1, FLRT3, ARID5B, OPALIN, MBP, HDAC4, CD81, ZHX3, MPP4, MEIS2, ATP8A2, CDH12, ADK, SLC9A9, TDP2, PBX3, TRPM3, TENM1, AK5, SH3D19, KSR2, SGK1, FAM13C, HPSE2, ATP6V0C, CARTPT, ANKFN1, TOMM5, HNRNPDL, ITGB1, PXYLP1, PREX1, LRRC3B, R3HDM2, TGFB2, MDGA2, SLCO3A1, DGKB, BST1, C1QL3, SLIT1, SNCA, ITGA8, PRKG1, COL25A1, PRKCB, SERTM1, CSMD2, RPL36AL, CLU, CTDSPL, PPFIA4, HTR4, MAP2K5, KCNN2, FOS, NYAP2, TRPC7, OSBPL1A, RAPH1, UGGT1, CDC27, COL19A1, LIN7A, WNK2, ZNF804B, CEP83, ZNF385D, ATAD2, P4HA3, PPP1R12A, SEMA3A, PTPRM, VPS13A, GNA14, RNF130, DLG2, NMNAT2, FARP1, ST6GALNAC3, AFF3, FAM168A, CIT, GRINA, PCSK2, RPS7, SRSF5, SASS6, RIMS3, INO80, POU6F2, TUB, LATS2, LXN, FBXL6, FBXW7, MEF2C, DCHS2, ZNF608, CYGB, CNTN3, TP53I11, HAPLN2, SOX5, TBC1D12, GABRA2, CEP126, TNS1, ANKFY1, PDE3A, CAMK2N1, RGS8, NACC2, ZNF512B, ACACA, MARCHF1, FAM117A, PPM1H, TNR, GABRG2, NCAM2, ARL15, TLE1, IGSF11, DSCAML1, SPRED2, OPN3, DPY19L1, CDH8, NNAT, NR3C2, LUZP2, VPS54, GPHN, PLCXD3, HS3ST5, TSPAN18, ANKH, KCNK2, CDH18, PIK3R1, MYRIP, SVEP1, JAKMIP3, CARMIL1, ARHGAP6, TBKBP1, NEGR1, HTRA1, CACNG3, HTR1F, RWDD2A, FTO, CSMD1, HHIP, BOC, IQUB, PCSK1, NKAIN2, PPP3CA, TTR, NHS, NXPH1, SEMA6A, PTPN1, PKP2, OSBPL10, MCC, DAPK1, ASAH2, DGKI, JAM2, NOS1, JUNB, GLS, B3GALT1, PRKN, CNNM1, KLHL1, PCSK1N, GABRB1, GAP43, ADAM12, RASL11B, GRM3, TNIK, TMEM178B, MAPK10, FAIM, MATR3, PIP5K1B, VWC2, CFAP44, OCIAD1, NRXN3, KCNIP4, PSAP, STRIP2, SIDT1, FOXP2, PCNX2, TRPC6, SBF2, RXFP1, SORCS3, HYCC1, PCDH17, CACNA1I, ODC1, SCUBE1, AMIGO2, RPS6KC1, C2orf72, UBAC2, SH3GL2, KCND3, FBXL7, BCL6, RBFOX1, ST3GAL3, RASGRF2, PANK4, SORCS1, RPL18A, CHD7, MSRA, SLC44A1, VEPH1, HTR2C, SCN1A, NRG1, MAN1C1, GREB1L, SST, C3orf70, CROCC, NOS1AP, ME3, CST3, CHD9, TANC2, HYCC2, OSBPL3, CALM1, YPEL1, ADAMTSL3, BMPR1B, SIK1, CFAP210, GALNT3, GPR160, NWD2, ENC1, IQSEC2, PTK2, GRK3, SCN2A, IGSF9B, NSD1, USP34, PCDH11X, FGD4, LIN28B, LRP1B, ARHGEF3, TENT2, PROX1, SKAP1, CCN2, TPCN1, CPNE4, SNRNP70, RPS6KA3, USH2A, RAMP1, HERC4, HHAT, ICA1L, PDE11A, CEP78, CHST8, SSX2IP, DGKA, PPP4R4, HERC1, NTRK2, SLC16A2, WASF1, HTR7, RARB, ARNT2, ADAM23, FRMPD4, NTS, NEUROD1, EYA1, VRK2, SEMA5B, TMSB4X, MYO1E, ESRRG, NREP, RPS19, PLPPR4, CELF2, PAK5, CDH13, PPFIA2, SV2C, SEZ6L, THADA, CHST9, KCNH7, RGMA, PDE8A, FAT3, NLK, ROR2, AUTS2, CDKAL1, SRSF1, HSPA8, DIPK1B, SPECC1L, NKTR, MPDZ, HACD2, SRGAP3, SGSM2, ORMDL3, COX5B, SEZ6, GIPC2, TGOLN2, LIMCH1, MACROD2, NAALADL2, CCSER1, STAU2, DUSP14, EMC8, FAM171A1, MACF1, BTBD9, AGBL1, HLF, SYNPO2, PRSS12, LHFPL2, VCAN, NRXN1, ILDR2, IL1RAP, CIART, PDE7B, SIPA1L3, TMEM108, COX8A, CD28, SEMA5A, DOCK7, EFNA5, MAPK11, FOXO1, DNER, KHDRBS3, GPC5, DPP10, VWA8, FUT9, SLC7A6, MGAT4C, ANKRD17, PARD3, RAVER2, SLC8A1, MYH10, SYT9, NDRG2, EML1, HCN1, LAMA2, EFHD2, SLC17A6, CADPS, EDA, SLC30A3, FAT1, ATP13A4, GPR26, ZNF804A, DIP2A, CNIH2, IPCEF1, CDH4, GPR37, REPS1, GJA1, DAB1, DNAH5, RAP1GDS1, HCRTR2, DCUN1D3, DCC, FOSL2, ZBTB18, ROBO2, THSD7A, UST, SPRED1, C6orf62, BCAS1, ANOS1, CCDC178, MED12, TIPE3, GLCE, CACNA1E, CALY, IL1RAPL1, HMCN1, WWTR1, DGKZ, MAP7, KCTD1, PKNOX2, MAMDC2, CDH7, MTMR7, ASTN2, TBC1D1, MEGF10, PLEKHA7, ARHGAP26, ADCY1, CDH6, FOCAD, LGI1, FBXO33, WDFY2, SYNPR, MYO5C, NECAB1, SLC35F3, RSF1, PDK4, ZSWIM6, FAM135B, CCDC125, GPR155, RNF144B, SHROOM3, MTSS1, ERBB4, DUSP6, ZBTB20, SERGEF, NFIA, OPCML, SF3B1, MCUB, ACACB, DGKG, CTNND2, PRKCE, MAML2, MPPED2, TBC1D4, NCDN, NINJ2, NLGN1, ABLIM3, SKP1, GPAM, SCHIP1, PKIG, NAV3, TTN, TNRC6C, GABRG3, AATF, SMAD7, EPB41L4B, HUNK, SPATS2L, PTPRT, HLCS, EDIL3, FRMD4B, RANBP17, EEPD1, CPNE7, TMEM200A, EPHA6, EXOC4, HNRNPK, RNF38, AGRN, NTRK3, COL16A1, EIF4A2, NFIB, ENPP1, ASTN1, APOC2, MICAL2, TMOD1, ATP2A2, MAN2A1, FRY, POU2AF3, SASH1, HSPA5, CACNB2, SYT17, KCNA1, RAPGEF5, ZZEF1, EHBP1, GAB1, GDA, CNTN4, RPAP2, KCNN3, OXR1, COL11A1, LARP1B, RIMS2, CREB5, UNC5C, TENM3, ADAMTS2, SGMS1, ADRA1A, GRIA3, ST8SIA5, ASAP1, BMI1, KCNT1, COX7C, SLC16A10, ECHDC3, PLEKHA5, CLMP, CCK, ID4, NKAIN3, SIK2, SLC4A4, KLHL22, ZYX, SRSF12, CALB1, NTNG1, ZMYND8, NPAS3, SLC20A2, SLC2A12, GFRA1, HTR1E, RABGAP1, FASTK, GRIK3, RGS4, MBNL2, GABRA1, BMAL1, OTOF, CFAP46, ST18, CPE, CLSTN2, NSG1, SDC2, IGDCC4, EPHA7, MLLT3, RFX3, ST6GAL1, PEX5L, KIF26B, LSAMP, LONRF3, NRXN2, SETBP1, AP2B1, MYO1D, ACTB, ZFYVE9, MAPK4, LDB2, PPARGC1A, APBA3, GNAL, RERG, RYR2, LUC7L, PELI2, CHRD, FGF14, ADGRB2, ERG, ENTREP2, RPS14, RBFOX3, UMAD1, GALNT18, KSR1, GRM8, SPEF2, SLC39A12, PTPRD, GALNT9, GABRA3, ACTG1, RFFL, FRMD5, NUP93, CNTN6, CDON, FTH1, CAMK2B, GUCY1A2, DOK5, RSPO3, CSMD3, CRIM1, SAT1, NETO1, ADGRL2, LAMB1, GNB2, TBC1D5, TNFRSF19, MYO1B, TOX3, GRIP1, PITPNM2, DLG1, PAPOLA, BCKDHB, SHC3, ABCC8, AKT3, NALCN, TRABD2B, RASL11A, PLEKHH2, RCAN2, RGS20, SOX2, ABI1, SH3GL3, DPY19L3, CELF4, ST3GAL6, RWDD3, CACNG8, KCNH1, PRICKLE2, LRRC4, CPEB3, ETV1, PRKAG2, ADAM22, CSNK1G1, RNF220, VPS13B, SOX9, ARHGAP42, DENND4A, ADCY2, IQGAP2, EIF4G3, AHCYL2, OPRK1, CASK, UBA52, CCDC88A, PAWR, TOM1L1, IAH1, CTNNA3, MARCHF4, SH3KBP1, USP32, DYNLL1, DIS3L2, TAFA1, DYM, VWA3B, SULF1, LRRC8B, NCAM1, MID1IP1, RAB26, ARHGAP10, B3GLCT, ASH1L, ZNF438, NCOA1, DNHD1, CLSTN1, ANTXR1, ZBTB7C, RAB11FIP3, SNAP91, CLMN, ACTN4, NALF1, TJP2, ECE1, GSTM3, LPP, RUSC2, TRPC5, RGS12, NEO1, AK9, GPM6A, TBC1D8B, RNF19A, PRKD1, SSH2, VPS13C, PLCH1, EFHC2, SEMA3D, NSMCE2, ARFGEF3, JPH1, MAGI1, PDE4B, STXBP5, CPNE9, FCHSD2, GPR158, KCNJ13, PCID2, FAM3C, BMP3, TRAIP, UBE2E3, ETV5, KCNB2, ARHGAP44, PRICKLE1, SEPTIN11, GALNT14, KCNMB2, MAP3K1, PCCA, PCLO, RAPGEF6, ANK3, CBFA2T2, TSPAN8, TLL1, KCNQ3, USP24, SLC1A1, HTR2A, PDE7A, GRIN2A, ME1, TACR3, SGCZ, MARCHF11, DYRK1A, SPTBN4, GRIA2, MAP2, TMEFF2, LRRC4C, PCDH15, ZFHX4, TRPM6, CACNA1D, LMO1, NHSL2, CNIH3, CMTM8, MPPED1, MRTFA, GLUL, R3HDM1, BACH2, BRINP2, RTN4, GPR22, MAML3, POSTN, TCF12, RRAGC, DNAH9, CACNA1A, FBXL17, DMXL1, TBCK, GNG2, ARID1B, ACBD6, COLGALT2, ERICH1, GARNL3, RGS7BP, BCL9, DROSHA, YIPF3, LYPD1, LRRIQ1, SLC24A3, CRYAB, MAP3K5, FSTL4, JMJD1C, ONECUT2, ZNF516, CHM, MICU2, GADD45GIP1, EPC1, EPHB1, SERINC5, PAG1, RPTOR, DNAH6, VARS2, PLEKHA6, CSTPP1, NFX1, AIG1, CXXC4, SLIT2, ETV6, LMO3, NELL2, MAP3K4, MGAT5B, LCORL, SPIDR, DTNA, IMMP2L, MIDN, MET, UNC5D, GRM1, PDE4D, NTM, PBX1, CFAP54, COL9A2, GAS2, ICAM5, SLC4A10, PER1, TIMP3, ADRA1B, PID1, RNF150, ANGPT1, DDX41, SLC35G2, PDCD4, GATAD2B, MASP1, ITM2B, KCNT2, PPM1L, RPL10, EPHA5, RAB3C, SPARCL1, USP25, ENOX1, FAM124A, FAT4, GAREM1, HOMER1, CPNE8, CCDC170, AFDN, PAN3, ADAMTS3, RNASEH2B, RASAL2, PLCB1, COL6A6, MAOB, ARHGAP15, SPARC, SUMO2, DENND1A, NXPH3, CKB, PLEKHG1, TIMP2, CALD1, BDNF, NUMB, WDR7, ASCC3, GALNT17, ZNF827, GALNT1, TIAM2, AKAIN1, SLC7A8, PCDH7, CHN2, ESYT3, DIAPH2, FGD3, SPINK5, MAN1A2, SERPINE2, KAT2B, UGT8, FSTL5, FIGN, ATM, SPON1, SUCLG2, PPM1E, KLHL15, GAD2, COL9A3, PAK3, CFAP47, TTC28, TNPO1, CDKL5, AGO2, AFF2, ST3GAL1, ATP2B2, SCN3A, SPHKAP, CCDC85A, PTPRU, ALDOC, CD55, B3GAT2, IL17RD, DISP3, ARHGAP20, QTMAN, UGGT2, DYNC1I1, LARGE1, RASSF5, ARHGAP25, SMYD3, EML6, RGS17, NTN4, RPLP1, RGL1, SORL1, SNAP25, CNTN1, XYLT1, TLN2, CAMK4, DOCK9, GABBR2, MYO5B, PLCL2, RALGAPA2, PARP8, ZBBX, TLE4, ADCY8, MID1, SLC4A8, CPSF6, RASL10A, PLXDC2, TIPARP, GRM7, PAK1, KLF12, NRF1, KCNMA1, GABRA4, HECW1, CACNA1B, CLIP4, MREG, HINT1, RBFOX2, PDE1B, COBL, ATP5MG, ZC3H12B, PCNA, CCDC146, IQCJ, FANCL, TUBB4A, ZNF831, LRFN5, ATP9B, ZNF532, USP54, LENG8, CECR2, FGF12, GYG1, NOVA1, EFCAB3, YAP1, PLD1, SLC4A7, PHLDB2, ATP6V0A1, PTAR1, VGF, REV3L, WDR17, ENOX2, ARHGEF9, DGKH, RGS7, RUNX1T1, CDC123, PTPRN2, NR4A1, RPS6KA2, GADL1, MARK3, EYA3, CA10, ARHGEF25, ATXN1, ATXN2, PACS1, PCDH10, LOX, MCF2, TMEM163, PDZRN3, ANKRD28, OSBPL9, ARPP21, PDZD2, GABRD, EPHA10, PITPNM3, DPYD, OLFM1, LZTS1, ZCCHC7, TRIM9, BHLHE22, RPS28, TRIM36, CNKSR2, CHSY3, SLIT3, NDUFS4, UTRN, TENM2, KCTD16, RIN2, ANAPC2, NFASC, DIPK2A, MAL2, STX1A, HS2ST1, SLC24A4, ECE2, ADGRV1, STX3, PTK7, CPEB4, QKI, CNTNAP5, KCNJ3, CERS6, ASAP2, NSUN6, SYNE1, VAMP2, LDLRAD3, UBL3, RUNDC3B, BMPER, LINGO2, NOL4, FRMD6, SH3RF1, ALK, ROBO1, ARHGAP32, KIAA1549, CHST1, DCX, DOCK11, FEM1C, SLC24A2, SLC1A3, STARD13, ARL6IP1, CBARP, NEDD4L, TM6SF1, CBLB, SLC8A3, DOCK3, ARHGAP12, AQP4, TNRC6A, ATP11C, PEBP1, WWOX, STAG1, LGI4, DENND1B, NIN, LRRK2, FGFR2, LUC7L3, GNAI1, CCDC91, PCGF5, CDK6, ASPH, ARC, PHACTR2, GADD45B, MAST4, EXT1, ERICH3, FAM78B, NOTCH2, UVRAG, DSEL, KIAA1549L, KICS2, OLFM3, EVI5, DNAJC1, RNLS, SHANK2, RELL1, SPOCK1, ARHGEF26, PPP2R2B, NNT, GALNT13, TMEM132D, VAV3, CDO1, APOE, CIB2, DLC1, KIAA1217, PHKA1, RPS26, PIWIL4, FTL, CSPG5, FBN2, SPINK2, PREPL, KLHL29, EPHA4, ADGRG6, HOPX, KCNK10, CLVS1, KCNIP3, KLHL4, ATP1B1, SAT2, CABP1, ADD3, TCERG1L, HIVEP1, DUSP1, PRKCQ, ARHGAP39, CACNA1C, ITM2C, MCF2L2, TMEM59L, PKD1, WDR37, S100B, CTNNA2, THOP1, DENND11, TBL1XR1, CDH2, DLEC1, PLCE1, OSBPL6, PSME4, VPS13D, NEK10, TOX, ADGRB3, COX6A1, CDC14A, CSRNP3, TMTC2, MAP3K13, USP3, FBXW11, LYST, ARPP19, SGIP1, KCNIP2, CACNA2D3, KIF13B, PGP, FREM2, RICTOR, ANO4, WIPF3, PTPRK, CACNB4, SLC7A14, DDHD1, KITLG, APCDD1, ZNF536, DIXDC1, NEBL, DCLK1, DAAM1, ZEB1, PRLR, MED12L, SH3RF2, CDH9, MGAT5, TOX2, CACNA2D1, OSBPL8, PDE1A, SGCD, ZNF865, GRID1, GABRB2, ZFR2, FBXL13, ADAMTS6, ELMOD1, HIVEP2, FAM163B, HS6ST3, PDE1C, UBR1, TRERF1, FLRT2, GPR137C, MMD, ASXL3, FAM107A, TULP4, TCEA2, DNAH7, UCHL1, PLPP3, AGO3, SEC14L1, ATR, FHOD3, NAP1L1, BICC1, MAGI3, ATF6, CPNE6, HTR1A, AGBL4, WWP1, BCL2, RNF180, LMO4, PTGDS, TCF4, NR4A3, DIRAS2, MYO16, ZNF385B, DNAJB1, DDX5, CHCHD2, VWC2L, WLS, L3MBTL4, NRIP3, STIM2, NECTIN3, CAMK2D, SPOCK3, EEIG2, TRAK2, GULP1, KCNAB1, BCAS3, GABRA5, RYR3, MAN1A1, PLXNA4, EPHA3, MGAT4A, ZNF189, PLCXD2, SMPD3, PTPRG, FGF13, CPM, KCNH5, RASA1, ARF4, ZEB2, SPATA9, PURA, RIPOR2, KIF13A, CYLD, FAM13A, IPO11, LGR5, YIPF7, CCN3, SLC26A4, ZSWIM5, ELMO1, LAMP5, NCKAP5, SAMD12, PLPPR5, HDAC9, NRDC, GLIS3, ST6GAL2, JAM3, RSPO2, ANO2, SYT1, COX6C, PRKG2, SHROOM4, GLDC, GREM2, COXFA4, MERTK, SV2B, HPCA, GPC3, NDST4, SDK1, NHSL1, THRB, TCF7L2, VSTM2L, RAP1GAP2, RIMBP2, NDST3, PHLPP1, HEG1, TMCC3, ULK3, FNBP1L, RALYL, ATP8A1, RAB27B, MMP16, ITSN2, RORA, UBE2E2, ARAP2, IL1RAPL2, MTCL1, MED13L, CAMK1D, SLC44A5, ADARB2, CEBPD, IGF1R, NDUFB2, LNPEP, RREB1, DPF3, SLC6A17, FMN1, TMEM229A, SCN8A, SEMA3E, ROCK2, TRPC4, TJP1, TEAD1, RERE, SRSF7, MRGBP, SCN3B, ZNF423, TANC1, ARHGAP21, THSD7B, GRIK1, ANKS1B, SYNJ1, ALDOA, HYDIN, NPY5R, STON2, RAPGEF4, GLRA2, MYCBP2, CPLX2, DTNB, KCNK13, ZFPM2, ACTN1, KCNIP1, KCND2, PTPRO, NRN1, KCNK1, PTPRN, RBMS1, PLPP4, PRKCG, SORBS1, RNF24, SVOPL

Column: CTM2-12-e886-s009.xlsx-Civet-Regulatory_Gene
Genes (301): TFB1M, ZNF483, VEZF1, TCF12, MBD1, ZSCAN23, STAT4, MBD4, ZNF408, ZNF142, FOSL2, SMARCC1, BCL6, ATF2, POU2F1, GLIS3, MTA3, MKX, CREM, MYBL1, ZNF382, ZNF169, LRRFIP2, ZNF32, FOXP2, ZBTB43, ZNF16, ZNF609, ZBTB38, THAP12, KLF12, KMT2C, ZFHX4, PLAGL1, ZBTB26, MEOX2, ZIM2, ZNF7, GABPB1, AFF1, ZNF655, ZBTB35, ZNF292, ZNF704, DEAF1, MYT1, BBX, MYSM1, PGR, ATF6, KLF7, PARP12, ATF4, ZBED6, TEF, ELF1, NR4A2, NCOR1, ZNF711, CDC5L, ZNF454, ZNF316, CSDE1, BCL11A, PRDM1, TFAM, ZBTB7C, ZFP37, FOXO1, PRDM8, HIVEP2, POU6F1, PIAS2, RFX8, NFX1, SOX6, ID2, CREB1, NFAT5, SMARCAL1, SATB2, NFIB, NFKB1, KLF6, ZSCAN25, E2F3, ZNF639, MXD1, ETV5, ZNF622, ZNF644, SFPQ, ZNF133, ZBTB44, MLXIP, ZNF827, CCDC88A, TOX3, ZBTB40, ZNF570, CSRNP3, ZNF800, SMARCC2, ZNF227, ZKSCAN5, ZBTB48, SNAPC4, NME2, ZNF821, ZFP14, ZNF566, ZNF283, THAP8, TAX1BP1, GPBP1L1, ZNF207, MAX, ZNF618, SREBF2, ZNF507, RLF, THAP9, ZNF521, ZNF462, ZEB2, AHCTF1, CSRNP2, DBX2, MIER1, FOXF2, NFATC3, ZNF510, LCOR, TOX, ZNF277, HEYL, ZBTB41, CREBRF, ST18, AFF3, SATB1, HIVEP1, NPAS3, ZNF35, HIF1A, PHTF1, ZNF404, DNAJC1, PEG3, ZNF425, PRDM2, SOX5, ARID4A, ZNF770, ELF2, TCF4, THAP3, ZNF606, ZNFX1, TCF25, THRB, ARID1A, DLX6, ZNF532, ATMIN, ARID3B, IKZF5, NPAS2, MYEF2, FOXJ3, CREB3, SMARCE1, ZNF239, MYT1L, ZNF281, HMGB1, ARID5B, FOXK2, FOXN2, HSF1, AEBP2, AFF2, CTCF, LIN28B, ZNF189, THRA, PIAS1, ZNF529, SP3, TULP4, NSD2, RBPJ, ZNF236, NRF1, HIVEP3, OVOL2, MIS18BP1, ZNF654, ZNF407, ZNF326, SP4, ZNF410, POU6F2, FOXO3, ZBTB11, MITF, ZNF713, ZNF420, BAZ2B, STAT3, CARF, BAZ2A, ZNF84, RFX3, HMBOX1, PKNOX2, ZEB1, E2F7, PATZ1, ETS1, ZNF496, HMG20A, ZBTB10, HMGXB3, GCFC2, MEF2A, ZNF280C, E2F6, ARID4B, ZFP62, ARID1B, ZNF658, CEBPZ, SETBP1, NFE2L2, MXI1, RFX4, MECP2, GABPA, HSF2, IRF2, PRDM10, MEF2C, CREB5, RCOR3, NFXL1, NR3C2, NR4A3, ZNF697, DNAJC2, BLZF1, NKRF, KLF8, SMAD5, MYBL2, BMAL1, RFX7, MYNN, MTF1, GPBP1, ZNF438, ZNF148, CLOCK, TOX2, TRPS1, ZSCAN21, ZNF584, PBRM1, IRF3, ZFP90, ZNF341, NR3C1, BARX2, ZNF383, ZFAT, TBX15, ETV1, GLIS1, NEUROD6, ZNF684, ZNF385B, BCLAF1, KIAA1549, ELF3, ZNF567, ZNF395, USF3, SETDB2, GMEB1, NCOA1, SMAD4, WDHD1, SON, DMTF1, PMS1, ZFP2, MLLT10, LCORL, ZNF652, ATF6B, AFF4

Column: CTM2-12-e886-s009.xlsx-Hamster-Regulatory_Gene
Genes (151): ZNF513, BCL11A, NFIB, MIER1, ONECUT1, RUNX2, THRB, AEBP2, ARID5B, EGR1, NCOR1, HLF, ZBTB18, HMGB2, TSHZ1, PBX1, ZEB2, CREBRF, HIVEP2, CSRNP3, BHLHE40, EGR2, ZBTB7A, TCF25, ZFHX2, CPEB1, JARID2, BCLAF1, SOX5, TOX3, NFIX, MGA, KLF6, DNAJC1, RARB, SOX9, CREBZF, SMARCE1, CUX1, ZBTB16, TBR1, NEUROD6, ATF2, DMTF1, ADNP, NPAS4, SMARCA1, MIER3, LCORL, ZBTB38, SON, BMAL1, RFX7, RERE, EMX1, RORA, NEUROD1, PAXBP1, ZNF32, THAP4, PURA, ZNF606, ETV1, FOXN3, MEF2C, MEIS2, SUB1, SFPQ, EMX2, NR4A3, CCDC88A, NCOA1, FOSL2, MEF2D, PEG3, ARID4A, ASCL1, PIAS1, TFDP1, FEZF2, ZBTB35, ARID2, ZFX, ARID1B, MNT, ZNF281, MAX, NR1D1, MTA1, RFX3, NSD2, NR2F1, PIAS2, BCL11B, ESRRA, ZNF407, FOXP2, JUN, ZNF207, KLF3, LRRFIP2, ZNF609, CDC5L, HSF1, CTCF, SATB2, CAMTA1, KLF9, MAFG, ZNF706, DACH1, LHX2, ELK1, DNAJC2, ZFP91, FOXG1, NPAS3, JDP2, PKNOX2, THRA, EGR3, SMAD7, FOXP1, TCF4, RCOR3, TMF1, NR4A2, JAZF1, BCL6, MECP2, MZF1, ATF4, VEZF1, CSDE1, EGR4, MIDEAS, ZNF608, ZBTB4, TUB, MXI1, CREB3L2, ZBTB20, ZNF664, ZFPM2, ID4, NEUROD2, RBPJ, MLX, FOS, NFIA, ZNF711
